Source: Rummagene, which extracts columns of genes from supplementary tables. Genes are given as human symbols even where the study used another organism, and not in the table's order.

Genes (47): AGBL1, ALDH8A1, ARMH3, ATXN3, BLOC1S5, CACNA1E, CACNA2D3, CAPS2, CCDC157, CDH9, EEF1E1, EMP1, ERBB4, FBXO15, FBXO3, FGD5, GRIN3A, IFT88, IPMK, KCNK13, KCNQ3, KLF6, LARGE1, LRP6, LYSMD4, MSI2, NRG1, PLD5, PRICKLE2, PRKCA, RGS2, RIT2, RTP5, SEMA6D, SLC1A1, SLC25A52, SLC2A13, SNTB1, SORCS2, SOX9, SPATA7, STEAP1, SUCLG1, TSBP1, WDR33, ZFPM2, ZNF383
Column: 1471-2350-14-75-S1.docx-1-Unnamed_3
Caption: Eight cohorts (total N of 5,823) of AA participants (Additional file **1**)  Additional file 1Supplemental methods and Table S1. Cohort-specific genotyping, imputation, and quality control procedures/criteria. Table S2. AA CAC meta-analysis SNP ‘top hits’ and their assessment in the CHARGe EA CAC meta-analysis [12]. Table S3. Assessment in African-Americans of SNPs previously associated with CAC in the CHARGe EA CAC Meta-Analysis [12]. Table S4. Assessment in African-Americans of loci previously associated with coronary artery disease. Table S5. SNP signals within EA and AA LD blocks at the 9p21 region as defined by CARe AA CHD GWAS*. Table S6. Participant characteristics of the CHARGE EA CAC sample [12]. Table S7. Assessment of SNP associations in PHACTR1 region in the AA CAC Meta-Analysis. Table S8. Attributes of top PHACTR1 SNPs from O’Donnell†, CARDIoGRAM¥, MIGEN§, and AA CAC‡ obtained from HapMap  Click here for file

Genes (8): CDC7, CDKN2A, CDKN2B, COL4A1, HAL, IRS2, PHACTR1, SERPINI1
Column: 1471-2350-14-75-S1.docx-2-Unnamed_3

Genes (23): ABCG8, ABO, ADAMTS7, ANKS1A, CXCL12, HHIPL1, IL5, JCAD, LDLR, LIPA, LPA, MIA3, MRAS, PCSK9, PDGFD, PHACTR1, PLPP3, SH2B3, SORT1, TCF21, TRIB1, WDR12, ZC3HC1
Column: 1471-2350-14-75-S1.docx-3-Unnamed_2

Paper: PMC3733595
